Paper: PMC9925418
Gene lists read by software from the paper's tables and supplementary files (Rummagene). Names were converted to human gene symbols, whatever the organism studied; row order is not kept.

Column: main.nxml--Gene_name
Caption: consisting of 2 µL of cDNA (2ng/µL) and 10 mmol of each specific primers (**Table 1**)  The primer sequences used in this studyFURINReverseVDRACE2TMPRSS2GAPDH
Genes (5): ACE2, FURIN, GAPDH, TMPRSS2, VDR
